Paper: PMC12137825
Gene lists read by software from the paper's tables and supplementary files (Rummagene). Names were converted to human gene symbols, whatever the organism studied; row order is not kept.

Column: 262_2025_4072_MOESM2_ESM.pdf-0-Target
Genes (13): ICOSLG, VTCN1, CD86, CD276, CD274, CD4, NCR3LG1, CD8A, EOMES, FOXP3, PDCD1LG2, CD80, TBX21
